Source: Rummagene, which extracts columns of genes from supplementary tables. Genes are given as human symbols even where the study used another organism, and not in the table's order.

Genes (5): CCL2, CXCL10, CXCL9, IL10, IL6
Column: DataSheet_1.docx-1-Unnamed_0
Caption: SB-702 and anti-IL-22R PE in the presence of Super Bright Complete Staining Buffer ( **Supplementary Table 1A**)  Click here for additional data file

Paper: PMC9004465
